Paper: PMC9163442
Gene lists read by software from the paper's tables and supplementary files (Rummagene). Names were converted to human gene symbols, whatever the organism studied; row order is not kept.

Column: Table_1.xlsx-Human-Gene
Caption: All data extraction can be found in **Supplementary Table 1**  Click here for additional data file
Genes (58): ADRB2, APOE, ATP8B1, BDNF, CACNA1C, CASP7, CHRNA3, CHRNA5, CHRNB4, CNIH3, COMT, CRHBP, CRHR1, DCC, DCLK2, DNMT3A, DNMT3B, DRD2, DRD4, FGG, FKBP5, GABBR1, GABRA2, GHR, GNB3, GRM1, HTR1A, HTR2A, IL10, IL6, KLHL36, MAOA, MAP3K5, MTHFR, NOS1, NOS1AP, NPSR1, NPY, NR3C2, NTRK1, NTRK2, OPRM1, OXTR, PIK3R1, RAB10, RGS2, RNASE13, SLC15A5, SLC18A1, SLC6A15, SLC6A3, SLC6A4, SORL1, ST8SIA2, TMEM106B, TNFRSF1B, TPH2, WWC1
